Source: Rummagene, which extracts columns of genes from supplementary tables. Genes are given as human symbols even where the study used another organism, and not in the table's order.

Genes (24): SERPINA5, AOX1, AVPR1A, MINAR1, RGN, SLC47A1, DHCR24, SEMA3B, STAR, FDX1, TPD52L1, BAMBI, ABCC3, RBM47, ALDH1L1, ADGRV1, FDXR, GALM, SLC16A9, SLC37A2, CYP11A1, APOC1, ACSF2, NGEF
Column: ott-13-11377.nxml--Top_25_Downregulated_mRNA
Caption: Figure 2. The top 25 upregulated and top 25 downregulated mRNAs are shown in **Table 1**  Top 25 Downregulated and Top 25 Upregulated mRNASymbolSLC8A3DCXMCHR1SYT2SOX11POPDC3OPRK1LINC00890FRMPD3WNT10ASIX3VWA5B1RASSF6APCDD1LNAT16THSD7BTMEM132DSHOX2NPYKCNJ6OPRM1PCDH11XGNG8ADCYAP1CNTNAP4

Genes (25): GNG8, FRMPD3, POPDC3, SOX11, SIX3, SYT2, APCDD1L, PCDH11X, TMEM132D, NPY, WNT10A, NAT16, RASSF6, OPRK1, OPRM1, KCNJ6, ADCYAP1, SERTM2, THSD7B, CNTNAP4, SLC8A3, MCHR1, SHOX2, VWA5B1, DCX
Column: ott-13-11377.nxml--Unnamed_4

Paper: PMC7654541
